Paper: PMC5075285 (part 2 of 3)
Gene lists read by software from the paper's tables and supplementary files (Rummagene). Names were converted to human gene symbols, whatever the organism studied; row order is not kept.

Column: mmc2.xlsx-S2B-Unnamed_1; mmc2.xlsx-S2B-Unnamed_2
Genes (13): CAST COA6 DSP FAM234B MPHOSPH10 MRPS33 MSR1 NUTM2D PRKCI RDH13 SERPINE1 ST3GAL6 UEVLD

Column: mmc2.xlsx-S2C-Unnamed_3
Genes (152): ABCB5 ABHD12 ADAMDEC1 ADCY3 AMZ1 AP4E1 APOL4 ARHGAP25 ARHGEF10L ARL5B ARNT2 B3GNT2 C3AR1 CA2 CCDC57 CD151 CD226 CD80 CENPU CEP164 CLINT1 CMKLR1 CMTM7 CORO2A CTSC CXCL16 D2HGDH DAPK1 DMXL1 DNAAF1 DOCK10 DTX2 DTX4 ENGASE EOGT ERAP2 EREG ETV3L FADS1 FAN1 FLT1 FMNL2 FPR1 FYB1 GBP3 GCNT4 GJB2 GOLIM4 GRAMD1A HAPLN3 HHLA2 HS3ST3B1 HSD17B11 HYCC1 IL36G IVNS1ABP JUP KLHL12 LAMC1 LAMP3 LEPROT LEPROTL1 LGALS2 LILRB1 LIPA LMTK1 LPL LYZ MAP3K4 MCOLN2 MFN1 MGST1 MMP1 MPZL1 MS4A14 MS4A7 MSR1 MYO15B MYO1C NCF2 NEU4 NFXL1 NIPAL4 NKX3-1 NMT2 NOTCH3 NRP1 NSUN2 PCID2 PHACTR4 PLAC8 PLD1 PLK2 PLXND1 PNKD PNMA1 PPA2 PPP3R1 PRCP PRKD3 QPCT RAPGEF3 RCSD1 RNF122 RPTOR RUBCNL SEMA3C SEMA6B SERPINE1 SIGLEC10 SIGLEC9 SIRAL2 SIRPB1 SLC12A7 SLC17A5 SLC1A3 SLC25A37 SLC37A1 SLC43A2 SLC49A4 SLFN5 SNX16 SPP1 SPSB1 SPTLC2 SRD5A3 STAP1 STEAP4 SYNPO2 TAX1BP3 TBC1D12 TDRD6 THBS1 TMEM158 TMEM176B TMEM38B TMEM50A TMTC1 TNFRSF10A TNPO2 TOR1AIP1 TREM1 TREML4 TRPM2 TSPAN33 TTLL4 TTYH2 VMO1 VNN1 VNN2 ZNF318 ZZEF1

Column: mmc2.xlsx-S2C-Unnamed_4
Genes (153): ABCB5 ABHD12 ADAMDEC1 ADCY3 AMZ1 AP4E1 APOL4 ARHGAP25 ARHGEF10L ARL5B ARNT2 B3GNT2 C3AR1 CA2 CCDC57 CD151 CD226 CD80 CENPU CEP164 CLINT1 CMKLR1 CMTM7 CORO2A CTSC CXCL16 D2HGDH DAPK1 DMXL1 DNAAF1 DOCK10 DTX2 DTX4 ENGASE EOGT ERAP2 EREG ETV3L FADS1 FAN1 FLT1 FMNL2 FPR1 FYB1 GBP3 GCNT4 GJB2 GOLIM4 GRAMD1A HAPLN3 HHLA2 HS3ST3B1 HSD17B11 HYCC1 IL36G IVNS1ABP JUP KLHL12 LAMC1 LAMP3 LEPROT LEPROTL1 LGALS2 LILRB1 LIPA LMTK1 LPL LYZ MAP3K4 MCOLN2 MFN1 MGST1 MMP1 MPZL1 MS4A14 MS4A7 MSR1 MYO15B MYO1C NCF2 NEU4 NFXL1 NIPAL4 NKX3-1 NMT2 NOTCH3 NRP1 NSUN2 PCID2 PHACTR4 PLAC8 PLD1 PLK2 PLXND1 PNKD PNMA1 PPA2 PPP3R1 PRCP PRKD3 QPCT RAPGEF3 RCSD1 RNF122 RPTOR RUBCNL SCO2 SEMA3C SEMA6B SERPINE1 SIGLEC10 SIGLEC9 SIRAL2 SIRPB1 SLC12A7 SLC17A5 SLC1A3 SLC25A37 SLC37A1 SLC43A2 SLC49A4 SLFN5 SNX16 SPP1 SPSB1 SPTLC2 SRD5A3 STAP1 STEAP4 SYNPO2 TAX1BP3 TBC1D12 TDRD6 THBS1 TMEM158 TMEM176B TMEM38B TMEM50A TMTC1 TNFRSF10A TNPO2 TOR1AIP1 TREM1 TREML4 TRPM2 TSPAN33 TTLL4 TTYH2 VMO1 VNN1 VNN2 ZNF318 ZZEF1

Column: mmc2.xlsx-S2D-Unnamed_3; mmc2.xlsx-S2D-Unnamed_4
Genes (20): ARL5B DNAAF1 ENGASE FYB1 GBP3 GOLIM4 HYCC1 IVNS1ABP LEPROT MPZL1 MS4A7 NCF2 NSUN2 PCID2 PHACTR4 PPP3R1 TMEM50A TNPO2 TOR1AIP1 ZZEF1

Column: mmc2.xlsx-S2E-Table_S2E_List_of_genes_displaying_allele-specific_expression_events_ASE
Genes (1817): A4GALT ABCA1 ABCC1 ABHD12 ABHD16B ABHD2 ABHD4 ABI1 ABL2 ABLIM1 ABR ABRACL ABTB2 ACAT2 ACIN1 ACOT13 ACP5 ACSL1 ACSL5 ACTB ACTR10 ACTR2 ACTR3 ADA ADAM17 ADAM19 ADAM8 ADAM9 ADAMDEC1 ADAMTS14 ADAP1 ADAP2 ADAR ADCY3 ADCY9 ADGRB1 ADGRE1 ADGRE2 ADGRE5 ADIPOR1 ADK ADM ADO ADPGK ADSS2 AFF4 AFTPH AGAP3 AGAP4 AGAP6 AGO2 AGPAT3 AGRN AGTRAP AHNAK AHR AHRR AIDA AIM2 AK4 AKAP13 AKAP8L AKIRIN2 AKR1B1 AKR1C1 AKT1S1 AKT3 ALCAM ALDH16A1 ALDH2 ALDH3A2 ALKBH5 AMD1 AMPD3 AMZ1 ANKLE2 ANKRD1 ANKRD10 ANKRD12 ANKRD13A ANKRD22 ANKRD28 ANO6 ANP32A ANPEP ANTXR2 ANXA1 ANXA2 ANXA4 ANXA5 AP1M1 AP3D1 AP5B1 APH1A APLP2 APOBEC3A APOBR APOL1 APOL2 APOL3 APOL4 APP AQP3 AQP9 ARAP1 ARF5 ARFGAP3 ARHGAP21 ARHGAP25 ARHGAP26 ARHGAP30 ARHGAP31 ARHGAP45 ARHGDIB ARHGEF10L ARHGEF11 ARHGEF2 ARHGEF3 ARL4C ARL5B ARL6IP1 ARL8B ARNT2 ARPC1A ARPC1B ARPC2 ARPC5 ARRB2 ARRDC2 ARRDC4 ARSB ASAH1 ASAP1 ASPH ATAD3B ATF2 ATF3 ATF5 ATG13 ATP10A ATP13A3 ATP1A1 ATP1B1 ATP1B3 ATP2B1 ATP2C1 ATP5PB ATP5PD ATP6V0A1 ATP6V0B ATP6V0C ATP6V0D1 ATP6V0E1 ATP6V1A ATP6V1B2 ATP6V1F ATP8B2 ATXN1L ATXN7L3B AURKAIP1 AXL AZIN1 B2M B3GNT2 B3GNT5 B3GNT7 B4GALT1 B4GALT5 BAALC BACH1 BAG1 BAG5 BAK1 BANP BASP1 BAZ2B BCAS1 BCAT1 BCL2A1 BCL2L13 BCL2L2 BCL3 BEST1 BET1L BHLHE40 BID BIRC3 BIRC6 BLOC1S2 BLTP1 BLVRA BMF BMP1 BNIP2 BORCS7 BRI3 BSG BST2 BTBD1 BTBD19 BTG1 BTG2 BTN3A1 BTN3A2 BTN3A3 C1QTNF1 C1orf162 C21orf91 C3 C3AR1 C6orf62 C8orf76 C9orf72 CA2 CAB39 CALHM2 CALM1 CALU CAMKK1 CAMSAP1 CAND1 CANT1 CANX CAP1 CAPG CAPN15 CAPN2 CARD19 CASC3 CASP1 CASP10 CASP3 CASP4 CASP5 CASP7 CBX3 CCDC32 CCDC43 CCDC88A CCDC92 CCL1 CCL2 CCL22 CCL8 CCNI CCNJ CCNL1 CCNYL1 CCPG1 CCR5 CCR7 CCRL2 CCT5 CCT6A CCT8 CCZ1 CCZ1B CD109 CD14 CD151 CD163 CD164 CD180 CD22 CD226 CD274 CD2AP CD300E CD36 CD40 CD44 CD46 CD53 CD59 CD68 CD69 CD7 CD74 CD80 CD81 CD82 CD83 CD84 CD9 CD93 CDC16 CDC25B CDC37 CDC42 CDC42EP3 CDC42SE1 CDC50A CDK12 CDKN1A CDS2 CEBPA CEBPD CEBPZ CENPU CEP164 CERK CERS6 CES1 CFL1 CFLAR CGGBP1 CHD1 CHI3L1 CHMP2B CHMP4B CHORDC1 CHP1 CHST15 CHST2 CHUK CHURC1 CIAO2B CIMAP1B CIRSR CITED2 CKAP4 CKB CLCN7 CLEC12A CLEC2D CLEC4A CLEC4E CLEC5A CLEC7A CLEC9A CLIC4 CLINT1 CLIP1 CLK1 CLN8 CMKLR1 CMPK1 CMPK2 CMTM6 CMTM7 CNBP CNDP2 CNN2 CNOT11 COTL1 COXFA4L3 CPD CPEB4 CPM CPSF7 CPT1A CPVL CREBL2 CREBRF CREG1 CREM CRIM1 CRLF3 CRYBG1 CSDE1 CSF1 CSF1R CSF2 CSF2RB CSF3 CSGALNACT2 CSNK1G1 CSNK2A1 CSTA CSTB CTSB CTSC CTSD CTSL CTSS CTSZ CUL3 CUL4A CXCL1 CXCL10 CXCL11 CXCL16 CXCL2 CXCL3 CXCL6 CXCL8 CYB561A3 CYB5D1 CYB5R2 CYB5R4 CYP1A1 CYP1B1 CYP27A1 CYP51A1 CYTH1 CYTH4 CYTIP D2HGDH DAB2 DAD1 DAP DAPK1 DAPP1 DARS1 DAZAP2 DCAF11 DCP2 DCTD DCTN5 DDB1 DDIT4 DDIT4L DDX17 DDX18 DDX19B DDX5 DDX6 DDX60 DDX60L DEF8 DEGS1 DELE1 DENND2D DENND5A DGKE DHRS7 DHRS9 DHX58 DHX9 DIABLO DICER1 DIP2B DLD DLL1 DMXL1 DMXL2 DNAAF1 DNAJA1 DNAJA4 DNAJB11 DNAJB5 DNAJB6 DNAJC3 DNAJC7 DNASE2 DNMBP DNTTIP2 DOCK10 DOCK2 DOT1L DPEP2 DPH3 DPYSL3 DR1 DRAM1 DSE DTX2 DTX3L DTX4 DUSP1 DUSP16 DUSP2 DUSP3 DUSP4 DUSP5 DUSP6 DYNC1H1 DYRK1A E2F6 EAF1 EBI3 ECE1 EDARADD EDEM1 EEF1A1 EEF1G EEF2 EEPD1 EFCAB14 EFHD2 EFR3A EGR2 EHBP1L1 EHD1 EHD4 EHF EIF1 EIF2AK2 EIF3A EIF3B EIF3H EIF4A2 EIF4B EIF4G2 EIF4H EIF5 EIF5A ELF1 ELL EMILIN2 EMP1 ENDOD1 ENGASE ENTPD7 EOGT EPHB1 EPM2AIP1 EPS15 EPSTI1 ERAP1 ERAP2 ERBIN EREG ERF ERN1 ERO1A ERO1B ERP44 ETS2 ETV3 ETV3L ETV6 EVC EXOSC9 F3 FADS1 FAM107B FAM110A FAM168B FAM20C FAM234B FAM3C FAM91A1 FBRS FCAR FCER1G FCGR2A FCGR3A FEM1C FERMT3 FEZ1 FEZ2 FFAR2 FGD2 FGL2 FGR FKBP15 FKBP1A FKBP4 FKBP5 FKBP9 FLCN FLNB FLT1 FLVCR2 FMNL2 FMNL3 FN1 FNBP1 FNDC3A FNDC3B FNIP2 FOSB FOSL2 FOXD4 FOXD4L1 FOXJ3 FPR1 FPR2 FPR3 FSD1L FSIP1 FTH1 FUCA1 FURIN FXYD5 FYB1 G0S2 G3BP1 GABARAP GABARAPL1 GADD45B GAK GANAB GAPT GARS1 GAS7 GASK1B GBP1 GBP3 GBP4 GBP5 GCC2 GCH1 GCKR GCLC GCLM GDI2 GEM GGA1 GGA2 GGT1 GHITM GIGYF1 GIMAP2 GIMAP4 GIMAP5 GIMAP8 GJA3 GJB2 GLIPR1 GLIPR2 GLO1 GLRX GLS GLUL GM2A GMFG GNA12 GNA13 GNA15 GNAI3 GNAS GNB1 GNB4 GNG11 GNG2 GNG5 GNPDA1 GNPTG GNS GOLGA6B GOLGA7 GOLPH3 GPAT3 GPATCH2L GPCPD1 GPD2 GPNMB GPR108 GPR137B GPR65 GPR68 GPX1 GPX4 GRAMD1A GRB10 GRB2 GRINA GRN GSAP GSDME GSPT1 GSR GSTO1 GTF2A2 GTF2IRD2B H1-0 HAPLN3 HAS1 HAVCR2 HCAR2 HCLS1 HDAC9 HEBP1 HECA HEG1 HELZ2 HERC3 HERC5 HERC6 HEXB HGS HHLA2 HIF1A HIGD2A HIP1 HIPK2 HIVEP1 HK2 HM13 HMGA1 HMGA2 HMGN1 HMGN2 HMGN4 HMOX1 HNMT HNRNPA1 HNRNPA2B1 HNRNPC HNRNPH1 HNRNPK HNRNPR HNRNPU HP1BP3 HPCAL1 HPSE HS3ST2 HS3ST3B1 HS6ST1 HSDL1 HSP90AA1 HSP90B1 HSPA13 HSPA6 HSPA8 HTATIP2 HTRA3 HYCC1 HYOU1 IAH1 ICAM1 ICOSLG IDO1 IDO2 IER5 IFFO1 IFI16 IFI27 IFI30 IFI44L IFI6 IFIH1 IFIT1 IFIT2 IFIT3 IFIT5 IFITM3 IFNA1 IFNA13 IFNAR1 IFNGR2 IFRD1 IGF2R IGSF6 IL10 IL10RA IL10RB IL12B IL15RA IL16 IL19 IL1A IL1B IL1RN IL24 IL27 IL2RA IL36G IL36RN IL4I1 IL4R IL6R IL7R ILF2 ILK INF2 ING3 INHBA INPPL1 INSIG1 IPO5 IQGAP1 IRAK2 IRAK3 IRF1 IRF2 IRF5 IRF7 IRF8 IRGQ ISG20 ITGA1 ITGAL ITGAM ITGAV ITGAX ITGB2 ITGB8 ITM2B ITPK1 ITPKB ITPR1 ITPRID2 ITPRIPL2 IVNS1ABP IWS1 JAK2 JAK3 JAKMIP2 JARID2 JOSD1 JUN JUNB JUP KCNAB2 KCNE3 KCNJ2 KCTD12 KCTD13 KCTD20 KCTD7 KDELR2 KDM6B KHNYN KIAA0040 KIAA0513 KIAA0930 KIF3B KLF10 KLF4 KLF6 KLF9 KLHL12 KLHL21 KLHL6 KMO KRAS KYNU LACC1 LACTB LAIR1 LAMB3 LAMC1 LAMP1 LAMP3 LAMTOR1 LAP3 LAPTM4A LAPTM5 LARP7 LASP1 LAT2 LCP1 LCP2 LEPROT LFNG LGALS2 LGALS3 LGALS8 LGMN LHFPL2 LIF LILRA1 LILRA6 LILRB1 LILRB2 LILRB3 LILRB4 LIMD2 LIPA LITAF LMNA LMNB1 LMO2 LMTK1 LPAR1 LPAR6 LPCAT1 LPCAT2 LPL LPXN LRRC25 LRRC32 LRRC57 LRRC59 LRRFIP1 LRRFIP2 LSP1 LSS LTA4H LTAP1 LTBR LUC7L2 LY6E LYN LYPLA2 LYST LYZ MACROH2A1 MAEA MAFB MAFF MAFG MAFK MAML1 MANBAL MAP1LC3B MAP3K1 MAP3K2 MAP3K20 MAP3K4 MAP3K5 MAP3K7CL MAP3K8 MAP7D1 MAPK1 MAPK6 MAPKAPK2 MAPKAPK3 MAPRE1 MARCKSL1 MARK2 MAU2 MAX MAZ MB21D2 MBD1 MBD2 MBNL1 MBOAT7 MBP MCFD2 MCL1 MCOLN2 MCTP1 MDFIC MED13L MED27 MED28 MEFV MEGF9 MEI1 MET MFN1 MFN2 MFSD1 MGAT1 MGLL MGST1 MKRN1 MLKL MMP1 MMP14 MMP19 MMP24OS MOB1A MOB1B MOB2 MOB3A MOB3B MOB3C MOV10 MPEG1 MPZL1 MRAS MRFAP1 MRNIP MRPL32 MRPL44 MRTFA MS4A14 MS4A7 MSC MSR1 MSTO1 MT2A MTHFD2 MTHFD2L MTMR14 MTMR3 MTMR6 MTSS1 MTURN MUL1 MVP MX1 MX2 MXD1 MYADM MYD88 MYDGF MYL12A MYO15B MYO1C MYO1E MYO1G MYO9B MYOF MZT2A NAA20 NAA50 NAA60 NAAA NAB1 NABP1 NACA NADK NAGK NAMPT NAP1L1 NAPA NAPRT NBN NBPF1 NBR1 NCF2 NCF4 NCKAP1L NCOA1 NCOA2 NCOA3 NCOR2 NDST2 NDUFA2 NDUFV2 NECAP1 NECAP2 NECTIN2 NEMP1 NEU4 NEURL3 NEXN NFAT5 NFE2L1 NFKBIA NFKBIE NFKBIZ NFXL1 NIBAN1 NIBAN2 NID1 NIN NINJ1 NIPA1 NIPAL4 NIPSNAP3A NLRC5 NMB NMI NMT2 NOMO1 NOTCH1 NOTCH2 NOTCH3 NPC1 NPEPPS NPL NPLOC4 NQO1 NQO2 NR4A3 NRIP3 NRP1 NSA2 NSMAF NSMF NSUN2 NT5C2 NT5C3A NUB1 NUCB1 NUMB NUP50 NUP58 NUP62 NUS1 NXF1 OAS1 OAS2 OAS3 OASL OGFRL1 OLR1 OPTN ORAI2 ORMDL1 OSBPL8 OSCAR OSER1 OSGIN1 OSGIN2 OST4 OSTM1 OTOA OTOF OTUD1 OTUD4 P2RX4 P4HB PABPC4 PACSIN2 PAFAH1B1 PAK2 PALLD PANX1 PANX2 PAPOLA PARP10 PARP12 PARP14 PARP9 PARVB PARVG PAX8 PCBP2 PCF11 PCGF3 PCGF5 PCID2 PCMT1 PCTP PDCD4 PDCD6IP PDE4B PDE4DIP PDE7A PDGFB PDIA6 PDLIM7 PDPK1 PDPR PDXDC1 PDXK PEA15 PELI1 PFKFB3 PFKP PGAM1 PGD PHACTR2 PHACTR4 PHC1 PHF11 PHF19 PHF20L1 PHLDA1 PHLDA2 PHYKPL PI4K2A PI4KA PICALM PID1 PIK3AP1 PIK3R5 PIKFYVE PILRB PIM1 PIM3 PIP5K1A PITHD1 PITPNA PJA2 PKD1 PKM PKN1 PLA2G15 PLAC8 PLAGL1 PLAGL2 PLAUR PLCB3 PLD1 PLD3 PLEC PLEK PLEKHB2 PLEKHF2 PLEKHJ1 PLEKHM2 PLEKHM3 PLEKHO2 PLIN2 PLK2 PLPP3 PLSCR1 PLSCR2 PLXNA1 PLXNB2 PLXND1 PMAIP1 PML PNKD PNMA1 PNP PNPT1 PNRC1 POLR2A POLR2E POLR2J POM121 POMZP3 PPA1 PPFIA1 PPIAL4G PPID PPIF PPM1M PPP1CB PPP1R12A PPP1R12C PPP1R15A PPP1R15B PPP1R17 PPP1R2 PPP2CA PPP3R1 PPP4C PPP4R3A PPT1 PRDM1 PRDX1 PREX1 PRKAR1A PRKCB PRKCD PRKD3 PRLR PRMT2 PRP4K PRPF38B PRPF8 PRR13 PRRC2C PSAP PSMA4 PSMA6 PSMD13 PSMD5 PSMF1 PSTPIP2 PTAFR PTBP3 PTDSS1 PTGER2 PTGFRN PTGS2 PTK2B PTP4A1 PTPN12 PTPN18 PTPN6 PTPN7 PTPRC PTPRE PTPRJ PTX3 PURB PXDC1 QKI QPCT RAB10 RAB12 RAB20 RAB21 RAB31 RAB43 RAB5A RAB6A RAB7A RABEP1 RAC1 RAC2 RACK1 RAD21 RAD23B RALA RALGAPA1 RALGDS RAP1A RAP1B RAP2B RAPGEF1 RAPGEF2 RAPGEF3 RASGEF1B RASSF2 RASSF4 RB1 RBBP8 RBM23 RBM47 RBM7 RBMXL1 RCBTB1 RCBTB2 RCC2 RCN1 RCSD1 RDX REL RELA RESF1 RFTN1 RFWD3 RGCC RGL1 RGS1 RGS12 RHBDD2 RHOG RHOQ RHOU RIGI RIN2 RIN3 RIOK3 RIT1 RNASEK RNASET2 RNF114 RNF13 RNF130 RNF144B RNF167 RNF185 RNF19A RNF19B RNF2 RNF213 RNF216 RNF24 RNF40 RNH1 RNPEP RPA2 RPL13 RPL14 RPL15 RPL8 RPN2 RPRD1B RPS14 RPS25 RPS3A RPS6KA1 RRAGC RRN3 RRP1 RRP12 RRP7A RSAD2 RSRC2 RTCB RUBCN RUBCNL RUFY1 RUMY2 RUNX1 RXRA RYBP S100A11 S100A8 S100A9 SACM1L SAMD4B SAMD9 SAMD9L SAMHD1 SAMSN1 SAMTOR SAP18 SAR1A SARAF SASH1 SAT2 SBF1 SBNO2 SCAMP1 SCARB2 SCIN SDC2 SDC4 SDCBP SDF4 SDR39U1 SDS SEC11A SEC16A SEC31A SEC61A1 SEC61B SEC63 SECTM1 SEL1L3 SELENOF SELENOO SELL SEMA3C SEMA4A SEMA6B SEPTIN2 SEPTIN9 SERINC1 SERINC2 SERP1 SERPINA1 SERPINB1 SERPINB10 SERPINB2 SERPINB6 SERPINB8 SERPINB9 SERPINE1 SERPINE2 SETD5 SETX SFPQ SFR1 SGK1 SGK3 SGPP2 SGSH SGSM2 SGTB SH2B3 SH3BGRL3 SH3BP1 SH3BP2 SH3BP5 SH3TC1 SHISA5 SIAH2 SIDT2 SIGLEC1 SIGLEC14 SIGLEC9 SIK1 SIRAL2 SIRPA SIRPB1 SLAMF1 SLAMF7 SLAMF8 SLC11A1 SLC11A2 SLC12A7 SLC15A4 SLC16A6 SLC17A5 SLC1A3 SLC1A4 SLC1A5 SLC22A4 SLC23A2 SLC25A13 SLC25A24 SLC25A37 SLC26A11 SLC2A3 SLC30A5 SLC31A1 SLC31A2 SLC35F6 SLC36A1 SLC37A1 SLC37A2 SLC38A2 SLC39A13 SLC39A8 SLC3A2 SLC41A2 SLC43A2 SLC43A3 SLC44A1 SLC49A4 SLC4A7 SLC50A1 SLC66A1 SLC66A2 SLC6A6 SLC7A11 SLC7A7 SLC8A2 SLC9A8 SLC9D1 SLFN5 SMAD3 SMAD7 SMAP2 SMARCA4 SMCHD1 SMCO4 SMG1 SMG5 SMPDL3A SNAI3 SNN SNRNP200 SNX1 SNX10 SNX16 SNX18 SNX19 SNX2 SNX20 SNX6 SNX9 SOCS1 SOCS3 SON SORL1 SOS1 SOWAHC SPAG9 SPART SPATA13 SPATS2L SPCS2 SPCS3 SPG21 SPI1 SPINK1 SPNS1 SPP1 SPPL3 SPSB1 SPTLC1 SPTLC2 SPTY2D1 SQLE SQOR SQSTM1 SRC SRD5A1 SREBF2 SRGN SRP14 SRP9 SRSF2 SRSF5 SSB SSH1 SSR1 SSR3 SSTR2 ST3GAL1 ST3GAL2 ST3GAL4 ST3GAL5 ST3GAL6 STAG3 STARD3 STARD7 STAT1 STAT3 STAT5A STAT5B STAT6 STEAP4 STK10 STK17A STK17B STK24 STMP1 STRN4 STT3A STX11 STX2 STX3 SUPT4H1 SURF4 SUSD6 SWAP70 SYF2 SYNGR2 SYNJ1 SYNJ2 SYNPO2 SYVN1 TAB2 TAF1C TAF7 TAGAP TAGLN2 TANGO2 TANK TAX1BP1 TAX1BP3 TBC1D12 TBC1D17 TBC1D23 TBC1D2B TBC1D9 TBC1D9B TBL1XR1 TCEA1 TDG TDP2 TDRD6 TENT4A TENT5A TERF2IP TES TET2 TFEB TFEC TFPI2 TFRC TGFA TGFBI TGFBR2 TGIF1 TGOLN2 THBD THBS1 THEMIS2 TICAM1 TIMM10 TIMM10B TIMMDC1 TIMP2 TINF2 TIPARP TJP2 TKFC TLE3 TLE5 TLK1 TLN1 TLNRD1 TLR1 TLR2 TM4SF19 TMBIM1 TMBIM4 TMBIM6 TMCC3 TMCO1 TMED5 TMEM106A TMEM123 TMEM131 TMEM140 TMEM158 TMEM163 TMEM170B TMEM176A TMEM176B TMEM185B TMEM219 TMEM229B TMEM230 TMEM43 TMEM50A TMEM51 TMEM9B TMPRSS2 TMTC1 TNFAIP2 TNFAIP6 TNFAIP8 TNFRSF10B TNFRSF10D TNFRSF14 TNFRSF1B TNFSF10 TNIP1 TNIP2 TNIP3 TNPO1 TNPO2 TNS1 TOM1L2 TOP3A TOR1AIP1 TOR1B TP53BP2 TPCN2 TPD52L2 TPM3 TPM4 TPP1 TPP2 TPRA1 TPSAB1 TPT1 TRA2B TRAF1 TRAFD1 TRAK2 TRAPPC8 TREML4 TREX1 TRIM14 TRIM16 TRIM22 TRIM25 TRIM36 TRIM38 TRIM44 TRIM5 TRPC4AP TRPM2 TSC22D1 TSPAN14 TSPAN3 TSPAN33 TSPO TSPOAP1 TSPYL1 TTC38 TTC39B TTLL4 TTYH2 TTYH3 TUBA1A TUBA1B TUBA1C TUBB2A TUBB6 TVP23C TWF1 TXN TXNDC5 TXNRD1 TYMP TYROBP TYW1 UAP1L1 UBA6 UBALD2 UBAP1 UBB UBC UBE2D3 UBE2F UBE2G2 UBE2H UBE2L3 UBE2Z UBL3 UBN1 UBQLN4 UBR4 UBTD2 UCP2 UFM1 UGCG UGDH UNC13D UNC50 UNC93B1 UPP1 UQCRFS1 USP12 USP15 USP18 USP32 USP47 VAC14 VAMP3 VASH1 VASP VAT1 VAV1 VAV2 VCAN VEGFA VHL VIM VMO1 VMP1 VNN1 VNN2 VOPP1 VPS13C VPS26A VRK3 VTI1B WARS1 WASHC2C WASHC4 WBP2 WDFY1 WDR1 WDR11 WDR33 WDR91 WDSUB1 WIPF1 WIPF2 WNK1 WNT5A WNT5B WSB2 WTAP XAF1 XRCC5 XRN1 YARS1 YME1L1 YWHAB YWHAG YWHAQ YWHAZ ZBP1 ZBTB1 ZBTB43 ZBTB7A ZC3H11A ZC3H12C ZC3HAV1 ZDHHC5 ZDHHC7 ZFAND5 ZFP36L1 ZFYVE16 ZMIZ1 ZMIZ2 ZMYND15 ZNF217 ZNF222 ZNF266 ZNF267 ZNF385A ZNF516 ZNF697 ZNFX1 ZNG1A ZNG1B ZNRF2 ZP3 ZSWIM4 ZYX ZZEF1

Column: mmc2.xlsx-S2E-Unnamed_1
Genes (1843): A4GALT ABCA1 ABCC1 ABHD12 ABHD16B ABHD2 ABHD4 ABI1 ABL2 ABLIM1 ABR ABRACL ABTB2 ACAT2 ACIN1 ACOT13 ACP5 ACSL1 ACSL5 ACTB ACTR10 ACTR2 ACTR3 ADA ADAM17 ADAM19 ADAM8 ADAM9 ADAMDEC1 ADAMTS14 ADAP1 ADAP2 ADAR ADCY3 ADCY9 ADGRB1 ADGRE1 ADGRE2 ADIPOR1 ADK ADM ADO ADPGK ADSS2 AFF4 AFTPH AGAP3 AGAP4 AGAP6 AGO2 AGPAT3 AGRN AGTRAP AHNAK AHR AHRR AIDA AIM2 AK4 AKAP13 AKAP8L AKIRIN2 AKR1B1 AKR1C1 AKT1S1 AKT3 ALCAM ALDH16A1 ALDH2 ALDH3A2 ALKBH5 AMD1 AMPD3 AMZ1 ANKLE2 ANKRD1 ANKRD10 ANKRD12 ANKRD13A ANKRD22 ANKRD28 ANO6 ANP32A ANPEP ANTXR2 ANXA1 ANXA2 ANXA4 ANXA5 AP1M1 AP3D1 AP5B1 APH1A APLP2 APOBEC3A APOBR APOL1 APOL2 APOL3 APOL4 APP AQP3 AQP9 ARAP1 ARF5 ARFGAP3 ARHGAP21 ARHGAP25 ARHGAP26 ARHGAP30 ARHGAP31 ARHGAP45 ARHGDIB ARHGEF10L ARHGEF11 ARHGEF2 ARHGEF3 ARL4C ARL5B ARL6IP1 ARL8B ARNT2 ARPC1A ARPC1B ARPC2 ARPC5 ARRB2 ARRDC2 ARRDC4 ARSB ASAH1 ASAP1 ASPH ATAD3B ATF2 ATF3 ATF5 ATG13 ATP10A ATP13A3 ATP1A1 ATP1B1 ATP1B3 ATP2B1 ATP2C1 ATP5PB ATP5PD ATP6V0A1 ATP6V0B ATP6V0C ATP6V0D1 ATP6V0E1 ATP6V1A ATP6V1B2 ATP6V1F ATP8B2 ATXN1L ATXN7L3B AURKAIP1 AXL AZIN1 B2M B3GNT2 B3GNT5 B3GNT7 B4GALT1 B4GALT5 BAALC BACH1 BAG1 BAG5 BAK1 BANP BASP1 BAZ2B BCAS1 BCAT1 BCL2A1 BCL2L13 BCL2L2 BCL3 BEST1 BET1L BHLHE40 BID BIRC3 BIRC6 BLOC1S2 BLTP1 BLVRA BMF BMP1 BNIP2 BORCS7 BRI3 BSG BST2 BTBD1 BTBD19 BTG1 BTG2 BTN3A1 BTN3A2 BTN3A3 C1QTNF1 C1orf162 C21orf91 C3 C3AR1 C6orf62 C8orf76 C9orf72 CA2 CAB39 CALHM2 CALM1 CALU CAMKK1 CAMSAP1 CAND1 CANT1 CANX CAP1 CAPG CAPN15 CAPN2 CARD19 CASC3 CASP1 CASP10 CASP3 CASP4 CASP5 CASP7 CBX3 CCDC32 CCDC43 CCDC88A CCDC92 CCL1 CCL18 CCL2 CCL22 CCL3 CCL4 CCL5 CCL8 CCNI CCNJ CCNL1 CCNYL1 CCPG1 CCR5 CCR7 CCRL2 CCT5 CCT6A CCT8 CCZ1 CCZ1B CD109 CD14 CD151 CD163 CD164 CD180 CD22 CD226 CD274 CD2AP CD300E CD36 CD40 CD44 CD46 CD53 CD59 CD68 CD69 CD7 CD74 CD80 CD81 CD82 CD83 CD84 CD9 CD93 CDC16 CDC25B CDC37 CDC42 CDC42EP3 CDC42SE1 CDC50A CDK12 CDKN1A CDS2 CEBPA CEBPD CEBPZ CENPU CEP164 CERK CERS6 CES1 CFL1 CFLAR CGGBP1 CHD1 CHI3L1 CHMP2B CHMP4B CHORDC1 CHP1 CHST15 CHST2 CHUK CHURC1 CIAO2B CIMAP1B CIRSR CITED2 CKAP4 CKB CLCN7 CLEC12A CLEC2D CLEC4A CLEC4E CLEC5A CLEC7A CLEC9A CLIC4 CLINT1 CLIP1 CLK1 CLN8 CMKLR1 CMPK1 CMPK2 CMTM6 CMTM7 CNBP CNDP2 CNN2 CNOT11 COTL1 COXFA4L3 CPD CPEB4 CPM CPSF7 CPT1A CPVL CREBL2 CREBRF CREG1 CREM CRIM1 CRLF3 CSDE1 CSF1 CSF1R CSF2 CSF2RB CSF3 CSGALNACT2 CSNK1G1 CSNK2A1 CSTA CSTB CTSB CTSC CTSD CTSL CTSS CTSZ CUL3 CUL4A CXCL1 CXCL10 CXCL11 CXCL16 CXCL2 CXCL3 CXCL6 CXCL8 CYB561A3 CYB5D1 CYB5R2 CYB5R4 CYFIP1 CYP1A1 CYP1B1 CYP27A1 CYP51A1 CYTH1 CYTH4 CYTIP D2HGDH DAB2 DAD1 DAP DAPK1 DAPP1 DARS1 DAZAP2 DCAF11 DCP2 DCTD DCTN5 DDB1 DDIT4 DDIT4L DDX17 DDX18 DDX19B DDX5 DDX6 DDX60 DDX60L DEF8 DEGS1 DELE1 DENND2D DENND5A DGKE DHRS7 DHRS9 DHX58 DHX9 DIABLO DICER1 DIP2B DLD DLL1 DMXL1 DMXL2 DNAAF1 DNAJA1 DNAJA4 DNAJB11 DNAJB5 DNAJB6 DNAJC3 DNAJC7 DNASE2 DNMBP DNTTIP2 DOCK10 DOCK2 DOT1L DPEP2 DPH3 DPYSL3 DR1 DRAM1 DSE DTX2 DTX3L DTX4 DUSP1 DUSP16 DUSP2 DUSP3 DUSP4 DUSP5 DUSP6 DYNC1H1 DYRK1A E2F6 EAF1 EBI3 ECE1 EDARADD EDEM1 EEF1A1 EEF1G EEF2 EEPD1 EFCAB14 EFHD2 EFR3A EGR2 EHBP1L1 EHD1 EHD4 EHF EIF1 EIF2AK2 EIF3A EIF3B EIF3H EIF4A2 EIF4B EIF4G2 EIF4H EIF5 EIF5A ELF1 ELL EMILIN2 EMP1 ENDOD1 ENGASE ENTPD7 EOGT EPHB1 EPM2AIP1 EPOP EPS15 EPSTI1 ERAP1 ERAP2 ERBIN EREG ERF ERN1 ERO1A ERO1B ERP44 ETS2 ETV3 ETV3L ETV6 EVC EXOSC9 F3 FADS1 FAM107B FAM110A FAM168B FAM20C FAM234B FAM3C FAM91A1 FBRS FCAR FCER1G FCGR2A FCGR3A FEM1C FERMT3 FEZ1 FEZ2 FFAR2 FGD2 FGL2 FGR FKBP15 FKBP1A FKBP4 FKBP5 FKBP9 FLCN FLNB FLT1 FLVCR2 FMNL2 FMNL3 FN1 FNBP1 FNDC3A FNDC3B FNIP2 FOSB FOSL2 FOXD4 FOXD4L1 FOXJ3 FPR1 FPR2 FPR3 FSD1L FSIP1 FTH1 FUCA1 FURIN FXYD5 FYB1 G0S2 G3BP1 GABARAP GABARAPL1 GADD45B GAK GANAB GAPT GAS7 GASK1B GBP1 GBP3 GBP4 GBP5 GCC2 GCH1 GCKR GCLC GCLM GDI2 GEM GGA1 GGA2 GGT1 GHITM GIGYF1 GIMAP2 GIMAP4 GIMAP5 GIMAP8 GJA3 GJB2 GLIPR1 GLIPR2 GLO1 GLRX GLS GLUL GM2A GMFG GNA12 GNA13 GNA15 GNAI3 GNAS GNB1 GNB4 GNG11 GNG2 GNG5 GNPDA1 GNPTG GNS GOLGA6B GOLGA7 GOLPH3 GPATCH2L GPCPD1 GPD2 GPNMB GPR108 GPR137B GPR65 GPR68 GPX1 GPX4 GRAMD1A GRB10 GRB2 GRINA GRN GSAP GSDME GSPT1 GSR GSTO1 GTF2A2 GTF2I GTF2IRD2B H1-0 HAPLN3 HAS1 HAVCR2 HCAR2 HCLS1 HDAC9 HEBP1 HECA HEG1 HELZ2 HERC3 HERC5 HERC6 HEXB HGS HHLA2 HIF1A HIGD2A HIP1 HIPK2 HIVEP1 HK2 HM13 HMGA1 HMGA2 HMGN1 HMGN2 HMGN4 HMOX1 HNMT HNRNPA1 HNRNPA2B1 HNRNPC HNRNPH1 HNRNPK HNRNPR HNRNPU HP1BP3 HPCAL1 HPSE HS3ST2 HS3ST3B1 HS6ST1 HSDL1 HSP90AA1 HSP90B1 HSPA13 HSPA6 HSPA8 HTATIP2 HTRA3 HYCC1 HYOU1 IAH1 ICAM1 ICOSLG IDO1 IDO2 IER5 IFFO1 IFI16 IFI27 IFI30 IFI44L IFI6 IFIH1 IFIT1 IFIT2 IFIT3 IFIT5 IFITM3 IFNA1 IFNA13 IFNAR1 IFNGR2 IFRD1 IGF2R IGSF6 IKBKE IL10 IL10RA IL10RB IL12B IL15RA IL16 IL19 IL1A IL1B IL1RN IL24 IL27 IL2RA IL36G IL36RN IL4I1 IL4R IL6R IL7R ILF2 ILK INF2 ING3 INHBA INPPL1 INSIG1 IPO5 IQGAP1 IRAK2 IRAK3 IRF1 IRF2 IRF5 IRF7 IRF8 IRGQ ISG20 ITGA1 ITGAL ITGAM ITGAV ITGAX ITGB2 ITGB8 ITM2B ITPK1 ITPKB ITPR1 ITPRID2 ITPRIPL2 IVNS1ABP IWS1 JAK2 JAK3 JAKMIP2 JARID2 JOSD1 JUN JUNB JUP KCNAB2 KCNE3 KCNJ2 KCTD12 KCTD13 KCTD20 KCTD7 KDELR2 KDM6B KHNYN KIAA0040 KIAA0513 KIAA0930 KIF3B KLF10 KLF4 KLF6 KLF9 KLHL12 KLHL21 KLHL6 KMO KRAS KYNU LACC1 LACTB LAIR1 LAMB3 LAMC1 LAMP1 LAMP3 LAMTOR1 LAP3 LAPTM4A LAPTM5 LARP7 LASP1 LAT2 LCP1 LCP2 LEPROT LFNG LGALS2 LGALS3 LGALS8 LGMN LHFPL2 LIF LILRA1 LILRA3 LILRA6 LILRB1 LILRB2 LILRB3 LILRB4 LIMD2 LIPA LITAF LMNA LMNB1 LMO2 LMTK1 LPAR1 LPAR6 LPCAT1 LPCAT2 LPL LPXN LRRC25 LRRC32 LRRC57 LRRC59 LRRFIP1 LRRFIP2 LSP1 LSS LTA4H LTAP1 LTBR LUC7L2 LY6E LYN LYPLA2 LYST LYZ MACROH2A1 MAEA MAFB MAFF MAFG MAFK MAML1 MANBAL MAP1LC3B MAP3K1 MAP3K2 MAP3K20 MAP3K4 MAP3K5 MAP3K7CL MAP3K8 MAP7D1 MAPK1 MAPK6 MAPKAPK2 MAPKAPK3 MAPRE1 MARCKS MARCKSL1 MARK2 MAU2 MAX MAZ MB21D2 MBD1 MBD2 MBNL1 MBOAT7 MBP MCFD2 MCL1 MCOLN2 MCTP1 MDFIC MED13L MED27 MED28 MEFV MEGF9 MEI1 MET MFN1 MFN2 MFSD1 MGAT1 MGLL MGST1 MKRN1 MLKL MLLT6 MMP1 MMP14 MMP19 MMP24OS MOB1A MOB1B MOB2 MOB3A MOB3B MOB3C MOV10 MPEG1 MPZL1 MRAS MRFAP1 MRNIP MRPL32 MRPL44 MRTFA MS4A14 MS4A7 MSC MSR1 MSTO1 MT2A MTHFD2 MTHFD2L MTMR14 MTMR3 MTMR6 MTSS1 MTURN MUL1 MUSTN1 MVP MX1 MX2 MXD1 MYADM MYD88 MYDGF MYL12A MYO15B MYO1C MYO1E MYO1G MYO9B MYOF MZT2A NAA20 NAA50 NAA60 NAAA NAB1 NABP1 NACA NADK NAGK NAMPT NAP1L1 NAPA NAPRT NBN NBPF1 NBPF10 NBPF14 NBPF8 NBPF9 NBR1 NCF2 NCF4 NCKAP1L NCOA1 NCOA2 NCOA3 NCOA4 NCOR2 NDST2 NDUFA2 NDUFV2 NECAP1 NECAP2 NECTIN2 NEMP1 NEU4 NEURL3 NEXN NFAT5 NFE2L1 NFKBIA NFKBIE NFKBIZ NFXL1 NIBAN1 NIBAN2 NID1 NIN NINJ1 NIPA1 NIPAL4 NIPSNAP3A NLRC5 NMB NMI NMT2 NOMO1 NOMO2 NOTCH1 NOTCH2 NOTCH3 NPC1 NPEPPS NPIPB3 NPL NPLOC4 NQO1 NQO2 NR4A3 NRIP3 NRP1 NSA2 NSMAF NSMF NSUN2 NT5C2 NT5C3A NUB1 NUCB1 NUMB NUP50 NUP58 NUP62 NUS1 NXF1 OAS1 OAS2 OAS3 OASL OGFRL1 OLR1 OPTN ORAI2 ORMDL1 OSBPL8 OSCAR OSER1 OSGIN1 OSGIN2 OST4 OSTM1 OTOA OTOF OTUD1 OTUD4 P2RX4 P4HB PABPC4 PACSIN2 PAFAH1B1 PAK2 PALLD PANX1 PANX2 PAPOLA PARP10 PARP12 PARP14 PARP9 PARVB PARVG PAX8 PCBP2 PCF11 PCGF3 PCGF5 PCID2 PCMT1 PCTP PDCD4 PDCD6IP PDE4B PDE4DIP PDE7A PDGFB PDIA6 PDLIM7 PDPK1 PDPR PDXDC1 PDXK PEA15 PELI1 PFKFB3 PFKP PGAM1 PGD PHACTR2 PHACTR4 PHC1 PHF11 PHF19 PHF20L1 PHLDA1 PHLDA2 PHYKPL PI4K2A PI4KA PICALM PID1 PIK3AP1 PIK3R5 PIKFYVE PILRB PIM1 PIM3 PIP5K1A PITHD1 PITPNA PJA2 PKD1 PKM PKN1 PLA2G15 PLAC8 PLAGL1 PLAGL2 PLAUR PLCB3 PLD1 PLD3 PLEC PLEK PLEKHB2 PLEKHF2 PLEKHJ1 PLEKHM2 PLEKHM3 PLEKHO2 PLIN2 PLK2 PLPP3 PLSCR1 PLSCR2 PLXNA1 PLXNB2 PLXND1 PMAIP1 PML PNKD PNMA1 PNP PNPT1 PNRC1 POLR2A POLR2E POLR2J POM121 POM121C POMZP3 PPA1 PPFIA1 PPIAL4G PPID PPIF PPM1M PPP1CB PPP1R12A PPP1R12C PPP1R15A PPP1R15B PPP1R17 PPP1R2 PPP2CA PPP3R1 PPP4C PPP4R3A PPP4R3B PPT1 PRDM1 PRDX1 PREX1 PRKAR1A PRKCB PRKCD PRKD3 PRLR PRMT2 PRP4K PRPF38B PRPF8 PRR13 PRRC2B PRRC2C PSAP PSMA4 PSMA6 PSMB3 PSMD13 PSMD5 PSMF1 PSTPIP2 PTAFR PTBP3 PTDSS1 PTGER2 PTGFRN PTGS2 PTK2B PTP4A1 PTPN12 PTPN18 PTPN6 PTPN7 PTPRC PTPRE PTPRJ PTX3 PURB PXDC1 QKI QPCT RAB10 RAB12 RAB20 RAB21 RAB31 RAB43 RAB5A RAB6A RAB7A RABEP1 RAC1 RAC2 RACK1 RAD21 RAD23B RALA RALGAPA1 RALGDS RAP1A RAP1B RAP2B RAPGEF1 RAPGEF2 RAPGEF3 RASGEF1B RASSF2 RASSF4 RASSF5 RB1 RBBP8 RBM23 RBM47 RBM7 RBMXL1 RCBTB1 RCBTB2 RCC2 RCN1 RCSD1 RDX REL RELA RESF1 RFTN1 RFWD3 RGCC RGL1 RGS1 RGS12 RHBDD2 RHOG RHOQ RHOU RIGI RIN2 RIN3 RIOK3 RIT1 RNASEK RNASET2 RNF114 RNF13 RNF130 RNF144B RNF167 RNF185 RNF19A RNF19B RNF2 RNF213 RNF216 RNF24 RNF40 RNH1 RNPEP RPA2 RPL13 RPL14 RPL15 RPL8 RPN2 RPRD1B RPS14 RPS25 RPS3A RPS6KA1 RRAGC RRN3 RRP1 RRP12 RRP7A RSAD2 RSRC2 RTCB RUBCN RUBCNL RUFY1 RUMY2 RUNX1 RXRA RYBP S100A11 S100A8 S100A9 SACM1L SAMD4B SAMD9 SAMD9L SAMHD1 SAMSN1 SAMTOR SAP18 SAR1A SARAF SASH1 SAT2 SBF1 SBNO2 SCAMP1 SCARB2 SCIN SCO2 SDC2 SDC4 SDCBP SDF4 SDR39U1 SDS SEC11A SEC16A SEC22B SEC31A SEC61A1 SEC61B SEC63 SECTM1 SEL1L3 SELL SEMA3C SEMA4A SEMA6B SERINC1 SERINC2 SERP1 SERPINA1 SERPINB1 SERPINB10 SERPINB2 SERPINB6 SERPINB8 SERPINB9 SERPINE1 SERPINE2 SETD5 SETX SFPQ SFR1 SGK1 SGK3 SGPP2 SGSH SGSM2 SGTB SH2B3 SH3BGRL3 SH3BP1 SH3BP2 SH3BP5 SH3TC1 SHISA5 SIAH2 SIDT2 SIGLEC1 SIGLEC14 SIGLEC5 SIGLEC9 SIK1 SIRAL2 SIRPA SIRPB1 SLAMF1 SLAMF7 SLAMF8 SLC11A1 SLC11A2 SLC12A7 SLC15A4 SLC16A6 SLC17A5 SLC1A3 SLC1A4 SLC1A5 SLC22A4 SLC23A2 SLC25A13 SLC25A24 SLC25A37 SLC26A11 SLC2A3 SLC30A5 SLC31A1 SLC31A2 SLC35F6 SLC36A1 SLC37A1 SLC37A2 SLC38A2 SLC39A13 SLC39A8 SLC3A2 SLC41A2 SLC43A2 SLC43A3 SLC44A1 SLC49A4 SLC4A7 SLC50A1 SLC66A1 SLC66A2 SLC6A6 SLC7A11 SLC7A7 SLC8A2 SLC9A8 SLC9D1 SLFN5 SMAD3 SMAD7 SMAP2 SMARCA4 SMCHD1 SMCO4 SMG1 SMG5 SMPDL3A SNAI3 SNN SNRNP200 SNX1 SNX10 SNX16 SNX18 SNX19 SNX2 SNX20 SNX6 SNX9 SOCS1 SOCS3 SOD2 SON SORL1 SOS1 SOWAHC SPAG9 SPART SPATA13 SPATS2L SPCS2 SPCS3 SPG21 SPI1 SPINK1 SPNS1 SPP1 SPPL3 SPSB1 SPTLC1 SPTLC2 SPTY2D1 SQLE SQOR SQSTM1 SRC SRD5A1 SREBF2 SRGAP2 SRGN SRP14 SRP9 SRSF2 SRSF5 SRXN1 SSB SSH1 SSR1 SSR3 SSTR2 ST3GAL1 ST3GAL2 ST3GAL4 ST3GAL5 ST3GAL6 STAG3 STARD3 STARD7 STAT1 STAT3 STAT5A STAT5B STAT6 STEAP4 STK10 STK17A STK17B STK24 STMP1 STRN4 STT3A STX11 STX2 STX3 SUPT4H1 SURF4 SUSD6 SWAP70 SYF2 SYNGR2 SYNJ1 SYNJ2 SYNPO2 SYVN1 TAB2 TAF1C TAF7 TAGAP TAGLN2 TANGO2 TANK TAX1BP1 TAX1BP3 TBC1D12 TBC1D17 TBC1D23 TBC1D2B TBC1D3B TBC1D7 TBC1D9 TBC1D9B TBL1XR1 TCEA1 TDG TDP2 TDRD6 TENT4A TENT5A TERF2IP TES TET2 TFEB TFEC TFPI2 TFRC TGFA TGFBI TGFBR2 TGIF1 TGOLN2 THBD THBS1 THEMIS2 TICAM1 TIMM10 TIMM10B TIMM23 TIMMDC1 TIMP2 TINF2 TIPARP TJP2 TKFC TLE3 TLE5 TLK1 TLN1 TLNRD1 TLR1 TLR2 TM4SF19 TMBIM1 TMBIM4 TMBIM6 TMCC3 TMCO1 TMED5 TMEM106A TMEM123 TMEM131 TMEM140 TMEM158 TMEM163 TMEM170B TMEM176A TMEM176B TMEM185B TMEM219 TMEM229B TMEM230 TMEM43 TMEM50A TMEM51 TMEM9B TMPRSS2 TMTC1 TNFAIP2 TNFAIP6 TNFAIP8 TNFRSF10B TNFRSF10D TNFRSF14 TNFRSF1B TNFSF10 TNIP1 TNIP2 TNIP3 TNPO1 TNPO2 TNS1 TOM1L2 TOP3A TOR1AIP1 TOR1B TP53BP2 TPCN2 TPD52L2 TPM3 TPM4 TPP1 TPP2 TPRA1 TPSAB1 TPT1 TRA2B TRAF1 TRAFD1 TRAK2 TRAPPC8 TREML4 TREX1 TRIM14 TRIM16 TRIM22 TRIM25 TRIM36 TRIM38 TRIM44 TRIM5 TRPC4AP TRPM2 TSC22D1 TSPAN14 TSPAN3 TSPAN33 TSPO TSPOAP1 TSPYL1 TTC38 TTC39B TTLL4 TTYH2 TTYH3 TUBA1A TUBA1B TUBA1C TUBB2A TUBB6 TWF1 TXN TXNDC5 TXNIP TXNRD1 TYMP TYROBP TYW1 UAP1L1 UBA6 UBALD2 UBAP1 UBB UBC UBE2D3 UBE2F UBE2G2 UBE2H UBE2L3 UBE2Z UBL3 UBN1 UBQLN4 UBR4 UBTD2 UCP2 UFM1 UGCG UGDH UNC13D UNC50 UNC93B1 UPP1 UQCRFS1 USP12 USP15 USP18 USP32 USP47 VAC14 VAMP3 VASH1 VASP VAT1 VAV1 VAV2 VCAN VEGFA VHL VIM VMO1 VMP1 VNN1 VNN2 VOPP1 VPS13C VPS26A VRK3 VTI1B WARS1 WASHC2C WASHC4 WBP2 WDFY1 WDR1 WDR11 WDR33 WDR91 WDSUB1 WIPF1 WIPF2 WNK1 WNT5A WNT5B WSB2 WTAP XAF1 XRCC5 XRN1 YARS1 YME1L1 YWHAB YWHAG YWHAQ YWHAZ ZBP1 ZBTB1 ZBTB43 ZBTB7A ZC3H11A ZC3H12C ZC3HAV1 ZDHHC5 ZDHHC7 ZFAND5 ZFP36L1 ZFYVE16 ZMIZ1 ZMIZ2 ZMYND15 ZNF217 ZNF222 ZNF266 ZNF267 ZNF385A ZNF516 ZNF697 ZNFX1 ZNG1A ZNG1B ZNG1F ZNRF2 ZP3 ZSWIM4 ZYX ZZEF1
